Source: Rummagene, which extracts columns of genes from supplementary tables. Genes are given as human symbols even where the study used another organism, and not in the table's order.

Genes (18): ANOS1 EPPIN PI3 SLPI WFDC1 WFDC10A WFDC10B WFDC11 WFDC12 WFDC13 WFDC2 WFDC3 WFDC5 WFDC6 WFDC8 WFDC9 WFIKKN1 WFIKKN2
Column: fcell-12-1459129.nxml-TABLE_1-WFDC_protein

Genes (13): WFDC1 WFDC10A WFDC10B WFDC11 WFDC12 WFDC13 WFDC3 WFDC5 WFDC6 WFDC8 WFDC9 WFIKKN1 WFIKKN2
Column: fcell-12-1459129.nxml-TABLE_1-Alternative_names

Paper: PMC11408880
